Source: Rummagene, which extracts columns of genes from supplementary tables. Genes are given as human symbols even where the study used another organism, and not in the table's order.

Genes (466): A1BG, A2ML1, ACACB, ACER1, ACP3, ACSM4, ACTA1, ACTN2, ADAMTSL2, ADGRF1, ADGRF4, ADH1C, ADRA2A, ADRA2C, ADTRP, AHNAK2, AHRR, AHSG, AKR1D1, ALKAL1, ALKAL2, ALOX15B, ANKRD22, ANKRD23, ANKRD24, ANKRD35, ANKRD37, ANKRD9, APELA, APOBEC1, AQP5, ARF6, ARG1, ARHGEF4, ARL10, ARL4A, ARSJ, ARSL, ASPRV1, ATG9B, ATP12A, ATP13A5, ATP6V1B1, ATP6V1C2, ATP7B, B4GALNT2, B4GALNT3, BARX1, BARX2, BBOX1, BEST2, BFSP1, BHLHE23, BICDL2, BLOC1S4, C1QL1, C1QTNF7, CALHM5, CAND2, CAPNS2, CARD14, CARTPT, CAV3, CBLC, CCDC136, CCDC183, CCL20, CCR10, CD164L2, CD177, CD207, CD70, CDA, CDCA4, CDKL4, CDKN2B, CEACAM19, CEBPA, CEMIP, CERS3, CES2, CFAP251, CHRM3, CHRNA3, CHST4, CLCA2, CLDN23, CLDN3, CLEC14A, CMKLR2, CNFN, COL17A1, COL24A1, COL7A1, COLQ, CPA6, CPAMD8, CRISP3, CRYBG2, CSTA, CTNNBIP1, CTRC, CWH43, CYP11A1, DAB1, DAPL1, DCST2, DENND2C, DHRS9, DIPK1C, DLK2, DMRT2, DSC3, DSG3, DUOX2, DUOXA1, DUOXA2, EDAR, EDARADD, EFNA3, EMILIN3, ENDOU, ENPP3, EPHA4, EPS8L1, EREG, EVPL, FAT2, FBXL22, FCER2, FCN3, FGB, FGF5, FKBPL, FOSL1, FUT5, FXYD3, FZD10, GAL3ST2, GAP43, GCC1, GCNT3, GGT6, GJB2, GJB6, GLYCTK, GPR87, GPT, GRHL1, GRHL3, GRIK5, GSDMA, GSDMC, HAL, HAND2, HAP1, HAPLN3, HAS3, HCN2, HDC, HMGCS2, HOXB7, HOXC4, HOXC5, HOXC6, HOXC8, HPSE2, HS3ST2, HS3ST6, HSBP1L1, HSD17B13, HSD17B2, HSD17B6, HSF2BP, HSPA1A, HTR2A, IFNLR1, IL17B, IL17F, IL17REL, IL19, IL1R2, IL1RN, IL20RB, IL22, IL26, IL36A, IL36B, IL36G, IL36R, IL36RN, IRS2, IRX5, ISG20, ISLR2, IVL, JPH2, KCNG2, KCNG3, KCNK9, KCNQ4, KIF26A, KLC3, KLF13, KLHDC9, KLHL29, KLHL30, KLHL41, KLK10, KLK12, KLK9, KRT15, KRT17, KRT23, KRT34, KRT35, KRT36, KRT4, KRT5, KRT78, KRT79, KRT80, KRTDAP, KYNU, L3MBTL1, LINGO1, LIPH, LIPM, LIX1, LMO3, LPAR6, LRAT, LRFN4, LRRN1, LTB4R, LTB4R2, LYPD2, LYPD3, LYPD5, LYPD6, MACC1, MAGEH1, MAP3K7CL, MCCD1, MFAP3L, MGAT3, MIP, MN1, MST1R, MSX1, MTUS2, MUC1, MUC15, MUC20, MUC21, MUC4, MYOCD, NECTIN4, NEURL2, NIPAL4, NKPD1, NKX2-2, NOD2, NOS2, NOXO1, NPAS1, NPR3, NPTX1, NPTXR, NRG1, NTF4, NXNL2, NXPE2, OTOP3, OTUB2, OTX1, OVOL1, OVOL2, P2RY2, PABPC1L, PADI1, PAQR7, PATL2, PAX9, PCP4L1, PCSK4, PDE6A, PDZRN4, PELI3, PGLYRP2, PGLYRP4, PI3, PIGY, PITX1, PKP1, PLA2G2F, PLA2G3, PLA2G4E, PLA2G4F, PLCH2, PLEK2, PNCK, POC1A, POF1B, POPDC1, POPDC2, POU2F3, PPARG, PPP2R2C, PRDM6, PROM2, PROSER2, PRR19, PRRT4, PRSS12, PRSS22, PRSS27, PRSS35, PRSS48, PSD, RAB19, RASSF9, RAX2, RBBP8NL, RBM24, RBP2, RBPMS2, RHOV, RIN1, RNF152, RNF223, RNF224, RNF39, RPP25, RPTN, RTL8C, RYR3, S100A5, S100A8, S100A9, S1PR5, SACK1A, SACK1B, SACK1C, SCEL, SCGB1C1, SCN9A, SDCBP2, SDK2, SERPINB10, SERPINB11, SERPINB12, SERPINB13, SERPINB5, SFTPC, SH2D7, SH3RF2, SH3RF3, SLC14A1, SLC16A9, SLC25A21, SLC26A3, SLC26A9, SLC28A3, SLC34A3, SLC35A4, SLC4A9, SLC52A3, SLC5A1, SLC5A8, SLC67A1, SLC6A14, SLC9A2, SLC9A3, SLITRK2, SLITRK5, SLURP1, SMPX, SMYD1, SNX31, SOSTDC1, SOWAHC, SOX2, SOX21, SPATA12, SPINK9, SPTSSB, SRPK3, SSC4D, ST8SIA5, STAC, STBD1, STC2, STEAP3, STK32C, STX19, STYK1, SULT2B1, SYT8, TACR1, TACR2, TCN1, TEAD4, TFAP2A, TFF1, TGM1, TGM3, TGM5, THEM5, TLL2, TLR5, TMEM121, TMEM154, TMEM171, TMEM177, TMEM40, TMEM45B, TMEM61, TMEM95, TMPRSS11A, TMPRSS13, TMPRSS4, TNFRSF6B, TNNT1, TNS4, TOB2, TP53INP2, TP63, TPRG1, TRIM29, TRIM62, TRIM71, TRPC4, TRPM6, TRPV3, TTC22, TTLL10, TWIST2, UFSP1, UGT1A1, UGT1A4, UGT1A9, UPK1B, USP35, VAX2, VILL, VIPR2, VSIG10L, VSIG2, VSIG8, VSTM2L, VTCN1, WDR38, WFIKKN1, WFIKKN2, WNT10A, WNT7B, WSCD2, XKR6, ZACN, ZBTB7C, ZNF185, ZNF296, ZNF385D, ZNF662, ZNF750
Column: mmc10.xlsx-Sheet1-Table_S10_Gene_expression_profile_of_655_RSEGs_represented_by_the_FPKM_value
Caption: Supplementary Table S10Gene expression profile of 655 RSEGs represented by the FPKM value

Genes (17): BARX2, GRHL1, GRHL3, HOXC4, OTX1, OVOL1, PAX9, PITX1, POU2F3, PPARG, SOX2, SOX21, TEAD4, TFAP2A, TG, TP63, TWIST2
Column: mmc6.xlsx-Sheet1-Unnamed_1
Caption: Supplementary Table S6Upstream regulatory relationship of 18 rumen TTFs

Genes (114): ARID3B, ARID5A, ARID5B, ARNT2, ATF1, ATF3, BCL6, BHLHE40, CEBPG, DDIT3, DLX3, DLX4, DLX5, E2F1, E2F3, EGR1, EGR2, EGR3, EHF, ELF1, ELF3, ELF5, ERF, ETS1, ETS2, ETV2, ETV3, ETV5, FLI1, FOSL2, FOXA1, FOXK1, FOXK2, FOXO3, FOXP4, GMEB2, GRHL1, HES1, HIC2, HMGA1, HOXA5, HOXC4, HOXC5, HOXC6, HOXC8, HOXC9, HSF1, ID1, IKZF2, IRX3, IRX5, JUN, JUNB, KLF2, KLF3, KLF4, KLF5, KLF6, MAFF, MAFG, MEIS1, MSX2, MYB, MYC, NFE2L2, NFE2L3, NFIA, NFIL3, NKX3-1, NR2C1, NR2F6, NR4A1, OTX1, OVOL2, PAX8, PBX1, PBX2, PITX1, POU2F3, PPARD, PPARG, RARG, RELA, RUNX1, RXRB, SNAI2, SOX10, SOX11, SOX12, SOX13, SOX15, SOX2, SOX21, SOX6, SOX9, SPI1, SREBF2, TCF3, TEAD2, TEAD3, TEAD4, TEF, TF, TFAP2A, TFAP2C, TFAP4, TFE3, TGIF1, TP53, TP63, TP73, ZBTB7A, ZEB1, ZFP42
Column: mmc6.xlsx-Sheet1-Unnamed_2
Caption: Supplementary Table S6Upstream regulatory relationship of 18 rumen TTFs

Genes (77): ACP3, ADGRF4, ALOX15B, ARHGEF4, ASPRV1, ATP6V1C2, B4GALNT2, B4GALNT3, BARX2, CAPNS2, CFAP251, COL17A1, CRYBG2, CWH43, DAB1, DENND2C, DIPK1C, DUOX2, DUOXA2, EDAR, ENPP3, EPHA4, GPR87, GRHL1, GSDMC, HOXC4, HOXC5, HOXC6, HOXC8, HSPA1A, IL20RB, IRX5, KLK10, KLK9, KRT17, KRT36, KRT80, LIPH, MGAT3, MUC20, NECTIN4, NTF4, OTOP3, PAX9, PCSK4, PDE6A, PITX1, PLCH2, PLEK2, PPARG, PROM2, PRSS22, RBM24, RHOV, RNF223, RNF39, RPTN, SACK1B, SLC14A1, SLC28A3, SOSTDC1, SOX2, SOX21, SPINK9, SPTSSB, TFAP2A, TG, TMEM95, TMPRSS13, TP63, TPRG1, TRPC4, UPK1B, VTCN1, WFIKKN2, WNT10A, ZBTB7C
Column: mmc7.xlsx-Sheet1-Unnamed_1
Caption: Supplementary Table S7Downstream regulatory relationship of 18 rumen TTFs

Genes (14): GRHL1, GRHL3, HOXC4, HOXC8, OTX1, PAX9, PITX1, PPARG, SOX2, SOX21, TF, TFAP2A, TP63, TWIST2
Column: mmc7.xlsx-Sheet1-Unnamed_2
Caption: Supplementary Table S7Downstream regulatory relationship of 18 rumen TTFs

Genes (18): BARX2, DMRT2, GRHL1, GRHL3, HOXC4, HOXC8, OTX1, OVOL1, PAX9, PITX1, POU2F3, PPARG, SOX2, SOX21, TEAD4, TFAP2A, TP63, TWIST2
Column: mmc5.xlsx-Sheet1-Table_S5_Gene_expression_profile_of_18_rumen_TTFs_during_rumen_and_esophagus_development
Caption: Supplementary Table S5Gene expression profile of 18 rumen TTFs during rumen and esophagus development

Genes (27): ATP6V1C2, CFAP251, CWH43, EDAR, ENPP3, HOXC5, HOXC6, HOXC8, HSPA1A, IRX5, KLK10, KRT17, KRT36, NTF4, PCSK4, PDE6A, PLEK2, PPARG, SLC14A1, SOSTDC1, SOX2, SOX21, SPINK9, TG, TMPRSS13, TP63, UPK1B
Column: mmc8.xlsx-Sheet1-Unnamed_1
Caption: Supplementary Table S8Differential regulatory sub-network between the rumen and esophagus

Genes (7): HOXC8, OTX1, PPARG, SOX2, SOX21, TF, TP63
Column: mmc8.xlsx-Sheet1-Unnamed_2
Caption: Supplementary Table S8Differential regulatory sub-network between the rumen and esophagus

Paper: PMC10787174
